Paper: PMC8432405
Gene lists read by software from the paper's tables and supplementary files (Rummagene). Names were converted to human gene symbols, whatever the organism studied; row order is not kept.

Column: CHI-2-4-156-s005.docx-0-Antibody
Caption: phenotype as measured by the expression of cell surface markers [CD86, HLA-DR, and CCR-2 (**Table S1**]  Click here for additional data file
Genes (5): CCR2 PTPRC CD14 IL3RA CD86
